Paper: PMC12061282
Source: Rummagene, which extracts columns of genes from supplementary tables. Genes are given as human symbols even where the study used another organism, and not in the table's order.

Column: ADVS-12-2415341.nxml-Table_2-Gene
Genes (8): WTAP, METTL14, GAPDH, FTO, METTL3, NOS2, P2RX7, MRC1

Column: ADVS-12-2415341.nxml-Table_3-Gene
Genes (5): NOS2, MRC1, GAPDH, P2RX7, FTO
